Paper: PMC5552132
Gene lists read by software from the paper's tables and supplementary files (Rummagene). Names were converted to human gene symbols, whatever the organism studied; row order is not kept.

Column: pone.0182965.s003.docx-0-Gene_name
Caption: Diatech Pharmacogenetics, which covers clinically relevant mutational hot-spots of 56 bona fide cancer genes (**S1 Table**)  List of genes represented in Myriapod® NGS-IL 56G Onco-panel (NG032, Diatech Pharmacogenetics, Jesi, Italy) and number of amplicons.(DOCX)  Click here for additional data file
Genes (54): ALK, APC, ATM, BRAF, CDH1, CDKN2A, CSF1R, CTNNB1, DDR2, DNMT3A, EGFR, ERBB2, ERBB4, EZH2, FBXW7, FGFR1, FGFR2, FGFR3, FLT3, FOXL2, GNA11, GNAQ, GNAS, HNF1A, HRAS, IDH1, IDH2, JAK2, JAK3, KDR, KIT, KRAS, MAP2K1, MET, MLH1, MPL, MSH6, NOTCH1, NPM1, NRAS, PDGFRA, PIK3CA, PTEN, PTPN11, RB1, RET, SMAD4, SMARCB1, SMO, SRC, STK11, TP53, TSC1, VHL
